Paper: PMC9076915 (part 4 of 4)
Source: Rummagene, which extracts columns of genes from supplementary tables. Genes are given as human symbols even where the study used another organism, and not in the table's order.

Column: 41523_2022_428_MOESM2_ESM.xlsx-A_Genes_correlated_with_NRI-Gene
Caption: 826 genes negatively associated with NRI, with an FDR of <20% (Supplementary data file **1**)  Supplemental data set 1
Genes (1590): AAR2, ABCA10, ABCA3, ABCA6, ABCA8, ABCA9, ABCB9, ABCF1, ABHD14A, ABHD14B, ABHD3, ABLIM3, ABRACL, ABT1, ACACB, ACADVL, ACKR3, ACSL4, ACSM1, ACSS2, ACTA2, ACTL6A, ACTR2, ACTR3, ACY1, ADAM23, ADAMDEC1, ADAMTS18, ADAMTSL1, ADAR, ADCK5, ADCY9, ADGRE2, ADH1A, ADH1B, ADH1C, ADIPOQ, ADIRF, AFG3L2, AGR3, AGTR1, AHNAK, AKAP12, AKR1B1, AKR1C2, AKR1C3, AKTIP, ALAS2, ALDH1A2, ALDH1A3, ALDH1B1, ALDH1L1, ALDH4A1, ALDOC, ALG6, ALS2CL, AMT, ANG, ANGPTL7, ANK2, ANKMY1, ANKRD22, ANKRD50, ANKS3, ANLN, ANP32B, ANXA8L1, AOAH, AOPEP, APBB3, APH1A, APOBEC3A, APOBEC3B, APOL6, APTX, AQP7, ARFGEF3, ARHGAP20, ARHGEF12, ARHGEF17, ARHGEF39, ARL9, ARNT, ARPC5, ARSB, ART3, ASF1B, ASPM, ATAD2, ATF6, ATOH8, ATP11C, ATP1A2, ATP2C1, ATP5F1C, ATP5MC2, ATP6V1A, ATP6V1E2, ATP7B, ATP8B1, ATXN3, AUH, AURKA, AURKB, AVIL, AXIN2, B3GNT5, B4GALNT2, B4GALT1, BAK1, BATF2, BAZ2B, BBOF1, BBS1, BBS4, BCKDHB, BCL11A, BCL6, BIRC5, BLCAP, BLM, BLMH, BMP4, BMX, BNIPL, BRI3BP, BRIP1, BTBD7, BTD, BTF3, BTF3L4, BTG3, BTN2A1, BTN2A2, BUB1, BUB1B, BYSL, C14orf132, C1GALT1, C1QB, C1QC, C1orf116, C4orf36, C6, C6orf136, C6orf62, C7, C8orf34, C9orf40, CA4, CA8, CAB39L, CABCOCO1, CABYR, CACNA1F, CACNA1H, CACNA2D2, CACNA2D3, CALCOCO1, CALM1, CALML3, CAMK2N1, CAND1, CAPN11, CAPN12, CAPN13, CAPN9, CAPZA1, CASP5, CASQ2, CAV1, CAV2, CAVIN2, CBS, CBX2, CBY2, CCDC15, CCDC170, CCDC178, CCDC190, CCDC24, CCDC3, CCDC43, CCDC59, CCDC68, CCL18, CCL20, CCL25, CCL26, CCL3, CCL4L1, CCL5, CCL7, CCL8, CCNA2, CCNB1, CCNB2, CCND1, CCNE1, CCNE2, CCSAP, CD151, CD164L2, CD274, CD300LG, CD302, CD34, CD36, CD38, CD48, CD80, CD83, CD8A, CDC20, CDC25C, CDC5L, CDC6, CDC7, CDCA2, CDCA3, CDCA5, CDCA7, CDCA8, CDH23, CDK10, CDKAL1, CDKN2A, CDKN3, CDS2, CDV3, CEACAM5, CEACAM6, CENPA, CENPE, CENPF, CENPM, CENPO, CENPU, CEP55, CEP70, CES1, CFAP251, CFAP68, CFAP91, CFD, CHAC1, CHAC2, CHAD, CHAF1A, CHAF1B, CHCHD3, CHD9, CHEK2, CHFR, CHGB, CHKB, CHL1, CHPF, CHRD, CHRDL2, CHST1, CIAO2A, CIDEA, CIDEC, CIP2A, CIRBP, CKAP2, CLBA1, CLDN5, CLDND2, CLEC11A, CLEC12A, CLEC14A, CLEC3B, CLIC6, CLTA, CMSS1, CMTM8, CMYA5, CNFN, CNIH4, CNKSR3, CNN1, CNOT7, CNTN4, COA6, COCH, COG2, COG7, COL17A1, COL8A1, COMMD2, COPRS, COPS6, COPZ2, COQ2, COQ6, CORIN, CORO1C, CORO2B, CORO6, COX6B1, COXFA4L3, CPE, CPEB2, CPLX1, CPT2, CPVL, CREM, CRHBP, CRIP2, CRISP3, CROT, CRYL1, CST3, CTAG2, CTDSP1, CTPS1, CTSC, CTSF, CTSG, CTSL, CTSS, CTSW, CTTN, CUL3, CUL4A, CXCL10, CXCL11, CXCL12, CXCL13, CXCL14, CXCR3, CXXC5, CYB5D2, CYBB, CYBRD1, CYGB, CYP2S1, CYP3A5, CYRIB, CYTL1, D2HGDH, DACT1, DALRD3, DAPK1, DAXX, DAZAP1, DBR1, DCX, DDX52, DDX55, DECR2, DEGS2, DEK, DENR, DEPDC1, DEPDC1B, DET1, DEXI, DHFR, DHRS1, DHRS3, DHRS9, DHTKD1, DHX16, DHX37, DIAPH1, DIP2C, DKC1, DKK4, DLC1, DLEC1, DLK1, DLST, DLX1, DNAAF9, DNAJA1, DNAJB4, DNAJC17, DNALI1, DNASE1, DNASE1L2, DNASE2, DNMT1, DOCK7, DOK4, DONSON, DORIP1, DPH2, DPT, DPYD, DPYSL3, DRC3, DRC9, DRG1, DST, DTL, DTNBP1, DTX1, DTX3L, DUSP11, DUSP2, DYNLRB2, E2F3, E2F7, E2F8, E4F1, EBF3, EBNA1BP2, ECM2, ECT2, EDA, EDAR, EDNRA, EED, EEF1A2, EFCC1, EFEMP2, EFHB, EFHC1, EFNB3, EFTUD2, EGFL6, EGFL7, EHMT2, EID3, EIF2AK2, EIF4B, EIF4EBP1, ELAVL1, EMCN, EML1, EML3, EML4, EMP1, EMX2, ENOSF1, ENTPD3, ENTPD8, EPB41L1, EPHA3, EPN2, EPSTI1, ERCC1, EREG, ERGIC3, ESAM, ESCO1, ESCO2, ESPL1, ETF1, ETS1, ETV7, EXO1, EXOC8, EXOSC3, EZH2, F11R, F13A1, F2R, F2RL2, F2RL3, FAABTP, FABP4, FAF1, FAM110C, FAM219B, FAM234B, FAM43A, FAM89A, FANCB, FANCC, FANCE, FANCG, FANCL, FANK1, FAP, FASLG, FAT4, FAXDC2, FBXL15, FBXL16, FBXO11, FBXO31, FBXO43, FBXO5, FBXW4, FCER1G, FCGR3B, FEN1, FEZ1, FGD5, FGF1, FGF10, FGF20, FGF3, FGFBP1, FGFR3, FGL1, FH, FHIT, FHL1, FHL5, FIGNL1, FIRRM, FIS1, FKBP1B, FKBP5, FKBP7, FKBPL, FLNC, FMO5, FMOD, FNDC11, FNTB, FOLR1, FOXA3, FOXF2, FOXI1, FOXK2, FOXM1, FOXP1, FRMD3, FRMD6, FRY, FSCN2, FSTL3, FTO, FXYD1, FYCO1, FZD4, G3BP1, GABRA3, GALNT10, GALNT15, GALNT18, GART, GAS2L3, GATAD1, GATAD2B, GATM, GBP1, GBP4, GBP5, GCH1, GCNT2, GDF10, GDPD3, GDPD5, GJA4, GK, GLI4, GLMN, GLRX, GLRX2, GLUD1, GLYAT, GMNN, GNA13, GNB4, GNG11, GNG5, GNL2, GNLY, GNPTG, GOLGA5, GPA33, GPATCH4, GPC1, GPC4, GPD1, GPD1L, GPR156, GPR15LG, GPR65, GPR84, GPRC5A, GPRC5D, GPX2, GPX3, GRAP2, GRB2, GRHPR, GRIN3A, GSTM2, GSTM3, GSTM5, GTF2IRD2, GTF3C5, GTPBP4, GTPBP8, GTSE1, GUCY1A2, GULP1, H1-0, H2BC12, H2BW2, HAGHL, HAP1, HAT1, HAVCR2, HBA2, HBB, HCCS, HCFC1, HCFC1R1, HCK, HDDC3, HDGF, HEATR1, HEMK1, HEPACAM, HERC5, HES1, HES2, HES5, HEYL, HHIP, HIGD1B, HK3, HLA-A, HLA-B, HLA-C, HLA-F, HLA-G, HMGA1, HMGA2, HMGB2, HMGCL, HMGN4, HMMR, HMOX1, HNRNPLL, HOMER3, HOXB2, HOXB3, HOXB4, HOXB5, HOXB6, HOXB7, HOXB8, HOXC6, HOXD1, HOXD3, HOXD4, HOXD8, HPRT1, HPSE, HPX, HRC, HROB, HSF4, HSPA12A, HSPA12B, HSPA14, HSPA4, HSPB1, HSPB7, HSPD1, HSPE1, HTRA1, HTRA4, HYAL1, HYI, ID1, ID3, IFI30, IFI35, IFI44, IFI44L, IFIH1, IFITM5, IFNAR2, IFNG, IFRD1, IFT140, IGF2, IGF2BP2, IGF2BP3, IGFBP4, IGFBP5, IGFBP6, IGFBP7, IGFBPL1, IL12A, IL12RB2, IL15RA, IL20RA, IL21R, IL27, IL27RA, IL2RB, IL32, IL33, IL4I1, ILF2, IMMT, INCENP, INHBB, INMT, INPP4B, IQGAP3, IRF1, IRS1, ISG15, ISG20L2, ISLR, ISOC1, ITGA2, ITGA3, ITGB5, ITSN1, JAG1, JAK2, JAM3, JPT1, KAZALD1, KCNB1, KCNJ10, KCNQ2, KCNT1, KEAP1, KERA, KHDRBS1, KHSRP, KIAA1586, KIF11, KIF14, KIF15, KIF18A, KIF20A, KIF23, KIF2C, KIF4A, KIFC1, KIFC2, KIR2DL3, KIR2DL4, KIR3DL2, KL, KLHDC1, KLHDC7B, KLHL3, KLK11, KLK4, KLRC1, KLRD1, KNL1, KPNA2, KPNB1, KRT1, KTI12, KYNU, LAG3, LAMA2, LAMB2, LAMP3, LAP3, LCP1, LDB2, LDHB, LDHD, LETMD1, LGALS7, LGALS9, LHFPL1, LHFPL2, LHFPL5, LHFPL6, LIG4, LILRB2, LILRB4, LIN7B, LIN9, LIPE, LMNB1, LMNB2, LMNTD2, LMOD1, LMOD3, LMTK3, LPIN2, LRATD1, LRP4, LRP8, LRRC17, LRRC32, LRRC40, LRRC42, LRRC58, LRRC61, LRRC8B, LRRC8C, LSM12, LSM2, LUC7L, LY6H, LYG2, LYPD1, LYSMD2, LYST, LYZ, LZTFL1, MACROH2A1, MAD2L1BP, MAGED2, MAGOH, MAL, MAN2B1, MAN2C1, MANBA, MAOA, MAP1LC3B, MAPK10, MAPK15, MAPK3, MAPK8IP3, MAPKAPK5, MAPT, MARCHF1, MARCO, MARS2, MAST1, MATN3, MCCC1, MCM10, MCM2, MCM3, MCM4, MCM5, MCM6, MCOLN2, MDC1, MDH1, MELK, MESP2, MEST, METRN, METTL4, MFAP4, MFHAS1, MGLL, MGP, MICB, MIPEP, MKI67, MLF1, MLH3, MLXIPL, MMP1, MMP10, MMP12, MMP23B, MMP28, MMP7, MMP9, MMRN1, MND1, MOAP1, MOCS1, MORN3, MOSPD3, MPHOSPH9, MPLKIP, MPP1, MRPL10, MRPL19, MRPL37, MRPL38, MRPL4, MRPL47, MRPL9, MRPS18A, MRPS7, MSANTD3, MSH2, MSH6, MSN, MSRB3, MST1, MSX1, MT1H, MT1X, MTBP, MTHFD1, MTHFD2, MTPN, MUC16, MUSTN1, MX1, MXRA7, MXRA8, MYCT1, MYG1, MYH11, MYH7B, MYL3, MYNN, MYOM2, MYRIP, MYT1, NAP1L1, NASP, NCBP1, NCK1, NDC1, NDN, NDUFS2, NEBL, NEIL1, NEIL3, NEK2, NEXMIF, NFATC1, NFE2L3, NFKBIE, NHERF2, NICN1, NIPA1, NIPA2, NISCH, NKD1, NKD2, NKG7, NKPD1, NKTR, NMB, NME3, NMI, NMNAT3, NMU, NNAT, NNT, NONO, NOP53, NOSTRIN, NOTCH4, NOTUM, NOX4, NOX5, NPAS1, NPDC1, NR2F1, NRBP2, NRDC, NSMCE1, NT5C3A, NT5DC2, NTHL1, NTN4, NUAK1, NUBP2, NUDT16, NUDT16L1, NUDT3, NUDT5, NUF2, NUP107, NUP153, NUP205, NUP210, NUP62, NUP85, NUSAP1, NXPH3, NXT2, OAF, OAS2, OAS3, OASL, OIP5, OLFM2, OLFM4, OMD, OPCML, OPLAH, OPTN, OR2B6, OSBPL10, OSBPL11, OSM, OTUD6B, P3H3, P4HA2, PADI3, PAFAH2, PAK1IP1, PALM, PARL, PARP14, PARP9, PARPBP, PARS2, PBDC1, PBK, PCDH18, PCDHB16, PCGF6, PCK1, PCLAF, PCMTD2, PCSK5, PCYOX1, PDCD1, PDCD10, PDCD1LG2, PDE1A, PDE5A, PDE8B, PDK4, PDXP, PDZK1, PEAR1, PES1, PFDN6, PFN1, PGF, PGM5, PGS1, PHF19, PHKB, PHLDA3, PIGQ, PIGW, PIK3AP1, PINK1, PIP, PIP5K1A, PIP5KL1, PIWIL2, PKD1, PKP1, PLA2G7, PLA2R1, PLAA, PLAAT1, PLAC9, PLAT, PLCD4, PLCH1, PLCH2, PLGLB1, PLK1, PLN, PLPP1, PLSCR1, PLXNB1, PMAIP1, PNLIPRP3, PODN, PODXL, POLD1, POLD4, POLQ, POLR1E, PON2, POPDC3, PPARG, PPARGC1B, PPEF1, PPL, PPM1E, PPP1CC, PPP1R12A, PPP1R13L, PPP2CB, PPP2R2C, PPP2R5D, PPP4R3B, PQBP1, PRB2, PRB4, PRCC, PRDX5, PRELID3A, PRF1, PRICKLE2, PRKAG1, PRKCI, PRKD1, PRKG2, PRND, PRPS1, PRRG2, PRSS21, PRSS27, PRUNE1, PSAT1, PSCA, PSIP1, PSMA3, PSMA4, PSMA6, PSMB2, PSMB4, PSMB8, PSMB9, PSMD11, PSMD12, PSMD14, PSMD2, PSME3, PSME4, PSRC1, PSTPIP2, PTAFR, PTBP2, PTGER3, PTGES3, PTGFR, PTGIS, PTK6, PTPN13, PTPN22, PTPRA, PTPRB, PTPRJ, PTTG1, PXMP4, QTRT2, R3HDM1, RAB11FIP3, RAB17, RAB26, RAB27A, RAB3IP, RAB40C, RAB9B, RABAC1, RACGAP1, RAD17, RAD21, RAD51, RAD54B, RAD54L, RAI2, RANBP1, RANBP3L, RANBP6, RAPGEF3, RAPSN, RASGRP1, RASGRP3, RASSF4, RAVER1, RAVER2, RAX, RBBP4, RBBP7, RBL2, RBM15, RBM20, RBM34, RBM5, RBMS3, RBMX2, RCL1, RCN3, RDH5, RERE, RERG, RFC4, RFC5, RFWD3, RFX5, RGS11, RGS17, RGS5, RHBDD2, RHBDF1, RHBDF2, RHBDL1, RHEBL1, RHOJ, RHOT2, RIGI, RIN2, RMI1, RNASE7, RNASEH2A, RNASET2, RNF138, RNF152, RNF39, RNF8, RPH3AL, RPIA, RPL12, RPL13A, RPL15, RPL22, RPL23A, RPL34, RPL37A, RPP40, RPS12, RPS17, RPS25, RPS29, RPS3, RPS4X, RPS6KA2, RPS9, RPTN, RRAS, RRM1, RRM2, RSAD2, RSL1D1, RTN2, RTN4IP1, RUMY1, RUNX1, RUNX1T1, RUSF1, SAA1, SAP30, SASS6, SATB2, SC5D, SCAND1, SCARA3, SCARA5, SCEL, SCG2, SCGB1D2, SCGB2A1, SCGB2A2, SCML2, SCN3B, SCNN1A, SCUBE2, SDCBP2, SEC24A, SELENOP, SEMA3F, SEMA4B, SEMA5A, SEPHS1, SEPTIN3, SERBP1, SERF2, SERPINA11, SERPINB2, SEZ6L2, SF3A1, SF3B4, SFRP2, SGCD, SGCG, SGO2, SH2B1, SH2D1B, SH3BGRL2, SH3BP1, SH3BP4, SH3D19, SH3GL2, SH3GLB2, SHE, SIGLEC10, SLAMF7, SLAMF8, SLBP, SLC14A2, SLC16A5, SLC1A3, SLC20A2, SLC22A17, SLC23A3, SLC24A2, SLC25A19, SLC25A20, SLC25A5, SLC26A3, SLC26A6, SLC2A10, SLC2A14, SLC33A2, SLC39A6, SLC39A8, SLC44A4, SLC44A5, SLC4A1AP, SLC52A1, SLC6A9, SLC7A2, SLC7A7, SLC7A8, SLF1, SLIT2, SLIT3, SLITRK6, SMAD3, SMARCA2, SMARCA4, SMARCA5, SMC4, SMG5, SMNDC1, SMOC2, SMU1, SNAPC3, SNRPC, SNRPD1, SNRPF, SNRPG, SNX10, SNX7, SOAT1, SOD2, SOD3, SORBS1, SORL1, SOX7, SP5, SPA17, SPAG5, SPAG7, SPANXC, SPARCL1, SPAST, SPATA22, SPATA7, SPC24, SPC25, SPG7, SPHK1, SPINK5, SPRR1A, SPRR1B, SPRR2B, SPRR2D, SPRR2F, SPRR2G, SPRR3, SPRY1, SPRY2, SPRYD3, SPTBN5, SRARP, SRPK1, SRPX, SRRM2, SSH3, SSX2IP, ST6GALNAC1, ST6GALNAC6, STARD10, STARD7, STAT1, STAT3, STIL, STK11IP, STK31, STK32B, STK36, STMN1, STN1, STOML1, STX11, STXBP1, SUB1, SUGCT, SULF2, SULT2B1, SUMO2, SUSD2, SUV39H1, SUZ12, SVEP1, SYN2, SYT1, SYTL1, TACC3, TAF2, TAF4B, TAF5, TAP1, TAP2, TAPBP, TARS1, TASP1, TAT, TATDN1, TBC1D20, TBC1D24, TBC1D31, TBC1D7, TBCCD1, TBX15, TBX2, TBX21, TCEAL7, TCF19, TCF4, TCP1, TCP11, TDO2, TDRD10, TDRD7, TFDP1, TFF3, TFPI, TFRC, TGFB1I1, TGFB3, THBS4, THRSP, THSD1, THSD4, TICRR, TIFAB, TIMM23, TIMM44, TIMM8A, TIMP1, TIMP3, TIMP4, TIPRL, TK1, TK2, TKFC, TLCD4, TLE1, TLL1, TLR1, TLR8, TM7SF2, TMED3, TMEM115, TMEM131L, TMEM134, TMEM178A, TMEM256, TMEM38B, TMEM42, TMEM45B, TMEM63A, TMEM88, TMEM91, TMOD1, TMPO, TNF, TNFAIP3, TNFRSF10B, TNFRSF9, TNFSF13B, TNMD, TNN, TNNC1, TNNT3, TNS2, TOMM40L, TOP2A, TOPBP1, TOR3A, TP53I13, TPMT, TPX2, TRAFD1, TRAK1, TRAK2, TRAPPC6A, TRIM13, TRIM26, TRIM29, TRIM38, TRIM47, TRIM69, TRIM7, TRIP11, TRMT10C, TROAP, TRPM4, TRPT1, TSACC, TSC2, TSLIG3A, TSPAN31, TSPAN5, TSPAN9, TTC8, TTK, TTLL3, TUBB, TUBB1, TUBG1, TXNDC9, TYK2, TYMS, U2AF1, UACA, UBD, UBE2C, UBE2J2, UBE2L6, UBE2T, UHMK1, UHRF1, UHRF2, UNG, UQCC2, UQCRH, USP1, USP13, USP24, UTP11, UTS2, VARS1, VCAM1, VCF1, VCP, VGLL3, VIPR1, VPS13D, VPS28, VPS37D, VPS72, VRK2, VSIG2, VSIG8, VTCN1, VXN, WARS1, WBP1L, WDHD1, WDR19, WDR27, WDR49, WDR6, WDR72, WDR76, WDR97, WFDC3, WFS1, WNT2B, WSB2, XPO1, XPO5, XRCC6, XYLT1, YARS1, YBX1, YEATS4, YES1, YPEL2, YPEL3, ZBED4, ZBTB16, ZBTB4, ZBTB9, ZC3H15, ZC3HAV1, ZCCHC14, ZDHHC1, ZDHHC23, ZFAND6, ZFP42, ZFP69B, ZFPM1, ZFTRAF1, ZFYVE21, ZKSCAN1, ZMYND10, ZNF133, ZNF140, ZNF165, ZNF184, ZNF205, ZNF211, ZNF224, ZNF225, ZNF25, ZNF354A, ZNF423, ZNF517, ZNF655, ZNF658, ZNF662, ZNF672, ZNF688, ZNF695, ZNF704, ZNF714, ZRANB1, ZSWIM5, ZWINT, ZZZ3
